Paper: PMC10272139 (part 1 of 4)
Source: Rummagene, which extracts columns of genes from supplementary tables. Genes are given as human symbols even where the study used another organism, and not in the table's order.

Column: 41467_2023_39203_MOESM9_ESM.xlsx-ASD-related_and_risk-Unnamed_1
Caption: synaptosomal DEPs but not in total DEPs (Supplementary Fig. 12a-c; Supplementary Datasets 5 and **6**)  Supplementary Dataset 6
Genes (9): ABAT, ACSL4, ALDH1A3, ALS2, CACHD1, CHD8, DYNLT5, H2BC5, POPDC3

Column: 41467_2023_39203_MOESM9_ESM.xlsx-ASD-related_and_risk-Unnamed_2
Caption: synaptosomal DEPs but not in total DEPs (Supplementary Fig. 12a-c; Supplementary Datasets 5 and **6**)  Supplementary Dataset 6
Genes (9): ABCA10, ADSL, AK4, ANK3, ASB13, CYB561, DYRK1A, GADD45G, PLXND1

Column: 41467_2023_39203_MOESM9_ESM.xlsx-ASD-related_and_risk-Unnamed_3
Caption: synaptosomal DEPs but not in total DEPs (Supplementary Fig. 12a-c; Supplementary Datasets 5 and **6**)  Supplementary Dataset 6
Genes (9): ACE, AFF2, ANK2, AP1S2, ARHGAP33, DTNA, GFRA2, LEPROT, RAB11FIP5

Column: 41467_2023_39203_MOESM9_ESM.xlsx-ASD-related_and_risk-Unnamed_4
Caption: synaptosomal DEPs but not in total DEPs (Supplementary Fig. 12a-c; Supplementary Datasets 5 and **6**)  Supplementary Dataset 6
Genes (9): ACHE, ACTL6B, AGTR2, ARNT2, BAG3, CREBBP, ENO2, GRIN2B, ICAM2

Column: 41467_2023_39203_MOESM9_ESM.xlsx-ASD-related_and_risk-Unnamed_5
Caption: synaptosomal DEPs but not in total DEPs (Supplementary Fig. 12a-c; Supplementary Datasets 5 and **6**)  Supplementary Dataset 6
Genes (9): ADA, AHI1, ATP1A3, ATP1B1, DSCAM, MSN, NFIA, STRBP, TSPOAP1

Column: 41467_2023_39203_MOESM9_ESM.xlsx-ASD-related_and_risk-Unnamed_6
Caption: synaptosomal DEPs but not in total DEPs (Supplementary Fig. 12a-c; Supplementary Datasets 5 and **6**)  Supplementary Dataset 6
Genes (9): ADCY5, ALDH5A1, ATRX, CHD2, GNA13, MYCBP2, SFMBT2, SLC33A2, ZNF365

Column: 41467_2023_39203_MOESM9_ESM.xlsx-ASD-related_and_risk-Unnamed_7
Caption: synaptosomal DEPs but not in total DEPs (Supplementary Fig. 12a-c; Supplementary Datasets 5 and **6**)  Supplementary Dataset 6
Genes (9): ADK, ALDH7A1, ARID1B, CADPS2, GYPC, PITPNC1, STX3, SYT13, TMEM132A

Column: 41467_2023_39203_MOESM9_ESM.xlsx-ASD-related_and_risk-Unnamed_8
Caption: synaptosomal DEPs but not in total DEPs (Supplementary Fig. 12a-c; Supplementary Datasets 5 and **6**)  Supplementary Dataset 6
Genes (9): ADNP, ARHGEF6, ATP6V1C1, CABLES2, CACNA1G, CAMK2A, FGF2, KDM6B, SLC2A5

Column: 41467_2023_39203_MOESM9_ESM.xlsx-ASD-related_and_risk-Unnamed_9
Caption: synaptosomal DEPs but not in total DEPs (Supplementary Fig. 12a-c; Supplementary Datasets 5 and **6**)  Supplementary Dataset 6
Genes (9): ADNP, ADORA2A, ARID1B, CAMK2B, FAM111A, HSPB1, RHBDD2, SH3GL2, VPS41

Column: 41467_2023_39203_MOESM9_ESM.xlsx-ASD-related_and_risk-Unnamed_10
Caption: synaptosomal DEPs but not in total DEPs (Supplementary Fig. 12a-c; Supplementary Datasets 5 and **6**)  Supplementary Dataset 6
Genes (9): ADRB2, ARHGAP44, ARX, CAMSAP2, ESRRG, MED13L, SERPINB6, SSBP3, ZFP36L1

Column: 41467_2023_39203_MOESM9_ESM.xlsx-ASD-related_and_risk-Unnamed_11
Caption: synaptosomal DEPs but not in total DEPs (Supplementary Fig. 12a-c; Supplementary Datasets 5 and **6**)  Supplementary Dataset 6
Genes (9): ADSL, ASMT, CDK13, COX7A1, GAS7, INPP4B, PTPRZ1, SCN2A, TSEN34

Column: 41467_2023_39203_MOESM9_ESM.xlsx-ASD-related_and_risk-Unnamed_12
Caption: synaptosomal DEPs but not in total DEPs (Supplementary Fig. 12a-c; Supplementary Datasets 5 and **6**)  Supplementary Dataset 6
Genes (9): AFF2, ATP13A4, CDKN1B, EEF1A2, IER3, PIGQ, RPL14, TNNT2, WDFY3

Column: 41467_2023_39203_MOESM9_ESM.xlsx-ASD-related_and_risk-Unnamed_13
Caption: synaptosomal DEPs but not in total DEPs (Supplementary Fig. 12a-c; Supplementary Datasets 5 and **6**)  Supplementary Dataset 6
Genes (9): AGAP1, ANKRD11, ATRX, CADPS, CD99, CELF4, DCTN1, KLF15, SYN1

Column: 41467_2023_39203_MOESM9_ESM.xlsx-ASD-related_and_risk-Unnamed_14
Caption: synaptosomal DEPs but not in total DEPs (Supplementary Fig. 12a-c; Supplementary Datasets 5 and **6**)  Supplementary Dataset 6
Genes (9): AGBL4, AUTS2, CDKL5, CEP290, DIP2A, DLK2, GRAMD2B, KIF17, PLOD1

Column: 41467_2023_39203_MOESM9_ESM.xlsx-ASD-related_and_risk-Unnamed_15
Caption: synaptosomal DEPs but not in total DEPs (Supplementary Fig. 12a-c; Supplementary Datasets 5 and **6**)  Supplementary Dataset 6
Genes (9): AGMO, AVPR1A, CHKB, CPLX2, DLGAP2, NCKAP1, NEK6, PDK4, SPAG9

Column: 41467_2023_39203_MOESM9_ESM.xlsx-ASD-related_and_risk-Unnamed_16
Caption: synaptosomal DEPs but not in total DEPs (Supplementary Fig. 12a-c; Supplementary Datasets 5 and **6**)  Supplementary Dataset 6
Genes (9): AGTR2, BCL2, CELSR3, CHGA, CNOT3, MSI2, TNFRSF1A, TNRC6B, WDR54

Column: 41467_2023_39203_MOESM9_ESM.xlsx-ASD-related_and_risk-Unnamed_17
Caption: synaptosomal DEPs but not in total DEPs (Supplementary Fig. 12a-c; Supplementary Datasets 5 and **6**)  Supplementary Dataset 6
Genes (9): AHDC1, BDNF, CTCF, F12, NFIX, PHF2, PLOD2, RHBDF2, STAMBPL1

Column: 41467_2023_39203_MOESM9_ESM.xlsx-ASD-related_and_risk-Unnamed_18
Caption: synaptosomal DEPs but not in total DEPs (Supplementary Fig. 12a-c; Supplementary Datasets 5 and **6**)  Supplementary Dataset 6
Genes (9): AHI1, BRAF, CTNNB1, INA, P4HA1, PKD1, RALGPS1, TUBB2B, WAC

Column: 41467_2023_39203_MOESM9_ESM.xlsx-ASD-related_and_risk-Unnamed_19
Caption: synaptosomal DEPs but not in total DEPs (Supplementary Fig. 12a-c; Supplementary Datasets 5 and **6**)  Supplementary Dataset 6
Genes (9): AKAP9, ANOS1, C4B, CIRBP, CTTNBP2, KDM5B, RHOBTB2, RPN2, SHROOM2

Column: 41467_2023_39203_MOESM9_ESM.xlsx-ASD-related_and_risk-Unnamed_20
Caption: synaptosomal DEPs but not in total DEPs (Supplementary Fig. 12a-c; Supplementary Datasets 5 and **6**)  Supplementary Dataset 6
Genes (9): ALDH5A1, CACNA1C, CUX2, GLS2, HEATR5B, JADE1, PALLD, PLSCR4, POGZ

Column: 41467_2023_39203_MOESM9_ESM.xlsx-ASD-related_and_risk-Unnamed_21
Caption: synaptosomal DEPs but not in total DEPs (Supplementary Fig. 12a-c; Supplementary Datasets 5 and **6**)  Supplementary Dataset 6
Genes (9): ALG6, CABP1, CACNA1E, CXCR3, RALGDS, STXBP1, TBL1X, TBR1, UBE3C

Column: 41467_2023_39203_MOESM9_ESM.xlsx-ASD-related_and_risk-Unnamed_22
Caption: synaptosomal DEPs but not in total DEPs (Supplementary Fig. 12a-c; Supplementary Datasets 5 and **6**)  Supplementary Dataset 6
Genes (9): AMPD1, CACNA1F, CHSY3, CYP27A1, FOXP1, HSPB1, REV3L, STAMBPL1, TGM2

Column: 41467_2023_39203_MOESM9_ESM.xlsx-ASD-related_and_risk-Unnamed_23
Caption: synaptosomal DEPs but not in total DEPs (Supplementary Fig. 12a-c; Supplementary Datasets 5 and **6**)  Supplementary Dataset 6
Genes (9): ADM, AMT, CADM1, CADPS2, DIAPH3, FLRT3, GIGYF1, NIBAN2, UQCRC1

Column: 41467_2023_39203_MOESM9_ESM.xlsx-ASD-related_and_risk-Unnamed_24
Caption: synaptosomal DEPs but not in total DEPs (Supplementary Fig. 12a-c; Supplementary Datasets 5 and **6**)  Supplementary Dataset 6
Genes (9): ANK2, CASK, DISC1, KATNAL2, NEFH, NISCH, PNP, RGS7, TIMP1

Column: 41467_2023_39203_MOESM9_ESM.xlsx-ASD-related_and_risk-Unnamed_25
Caption: synaptosomal DEPs but not in total DEPs (Supplementary Fig. 12a-c; Supplementary Datasets 5 and **6**)  Supplementary Dataset 6
Genes (9): ADNP, ANKRD11, CDH10, HSCB, IDS, KMT2E, METRN, PIAS2, THOC5

Column: 41467_2023_39203_MOESM9_ESM.xlsx-ASD-related_and_risk-Unnamed_26
Caption: synaptosomal DEPs but not in total DEPs (Supplementary Fig. 12a-c; Supplementary Datasets 5 and **6**)  Supplementary Dataset 6
Genes (9): ADORA2A, ANXA1, CDH9, ECI2, FYN, NFKBIZ, PRPF19, RIMS1, SCN4B

Column: 41467_2023_39203_MOESM9_ESM.xlsx-ASD-related_and_risk-Unnamed_27
Caption: synaptosomal DEPs but not in total DEPs (Supplementary Fig. 12a-c; Supplementary Datasets 5 and **6**)  Supplementary Dataset 6
Genes (9): ALDH5A1, APBA2, CDKL5, HIVEP2, NQO1, PTPN12, SEMA4F, SLC25A27, TCF7L2

Column: 41467_2023_39203_MOESM9_ESM.xlsx-ASD-related_and_risk-Unnamed_28
Caption: synaptosomal DEPs but not in total DEPs (Supplementary Fig. 12a-c; Supplementary Datasets 5 and **6**)  Supplementary Dataset 6
Genes (9): ALG6, APH1A, ASH1L, BST2, CEP290, FAM81A, PDS5B, SLC15A3, SYT7

Column: 41467_2023_39203_MOESM9_ESM.xlsx-ASD-related_and_risk-Unnamed_29
Caption: synaptosomal DEPs but not in total DEPs (Supplementary Fig. 12a-c; Supplementary Datasets 5 and **6**)  Supplementary Dataset 6
Genes (9): AR, ARHGEF9, CHD7, CSRP2, DOT1L, INPPL1, LARS2, NEFH, PAK1

Column: 41467_2023_39203_MOESM9_ESM.xlsx-ASD-related_and_risk-Unnamed_30
Caption: synaptosomal DEPs but not in total DEPs (Supplementary Fig. 12a-c; Supplementary Datasets 5 and **6**)  Supplementary Dataset 6
Genes (8): ARID1B, ATP6V1A, CHRNA4, CXCL16, EXTL3, SLC66A2, SPEN, TM4SF1

Column: 41467_2023_39203_MOESM9_ESM.xlsx-ASD-related_and_risk-Unnamed_31
Caption: synaptosomal DEPs but not in total DEPs (Supplementary Fig. 12a-c; Supplementary Datasets 5 and **6**)  Supplementary Dataset 6
Genes (9): AKAP9, ARNT2, CHRNB2, DLG4, H2BC21, PRKCE, SERP1, SLC6A15, SRCIN1

Column: 41467_2023_39203_MOESM9_ESM.xlsx-ASD-related_and_risk-Unnamed_32
Caption: synaptosomal DEPs but not in total DEPs (Supplementary Fig. 12a-c; Supplementary Datasets 5 and **6**)  Supplementary Dataset 6
Genes (9): ARX, ATP1A2, BCAN, CNTNAP2, DIP2C, DMPK, STAC2, TMEM216, TPRG1L

Column: 41467_2023_39203_MOESM9_ESM.xlsx-ASD-related_and_risk-Unnamed_33
Caption: synaptosomal DEPs but not in total DEPs (Supplementary Fig. 12a-c; Supplementary Datasets 5 and **6**)  Supplementary Dataset 6
Genes (9): ANXA5, ASH1L, ATP13A2, CACHD1, COMT, DUSP22, ETS2, GPRIN1, PHLDB1

Column: 41467_2023_39203_MOESM9_ESM.xlsx-ASD-related_and_risk-Unnamed_34
Caption: synaptosomal DEPs but not in total DEPs (Supplementary Fig. 12a-c; Supplementary Datasets 5 and **6**)  Supplementary Dataset 6
Genes (9): ASMT, BBS7, CREBBP, EEF1A2, KCNN3, MBD5, NCDN, NEUROD6, VAMP8

Column: 41467_2023_39203_MOESM9_ESM.xlsx-ASD-related_and_risk-Unnamed_35
Caption: synaptosomal DEPs but not in total DEPs (Supplementary Fig. 12a-c; Supplementary Datasets 5 and **6**)  Supplementary Dataset 6
Genes (9): ASTN2, AVPR1A, CAMSAP3, CYFIP1, MED13, NRXN3, SDF2L1, SLC6A17, VAMP5

Column: 41467_2023_39203_MOESM9_ESM.xlsx-ASD-related_and_risk-Unnamed_36
Caption: synaptosomal DEPs but not in total DEPs (Supplementary Fig. 12a-c; Supplementary Datasets 5 and **6**)  Supplementary Dataset 6
Genes (9): ASXL3, ATP2B2, CNTN4, DBH, GRAMD1B, NBEA, RHPN2, SLC29A1, TMEM150A

Column: 41467_2023_39203_MOESM9_ESM.xlsx-ASD-related_and_risk-Unnamed_37
Caption: synaptosomal DEPs but not in total DEPs (Supplementary Fig. 12a-c; Supplementary Datasets 5 and **6**)  Supplementary Dataset 6
Genes (9): ATP10A, CNTN5, DCX, GPX3, ITGAV, LZTFL1, PHF20, PLXDC2, UBAP2L

Column: 41467_2023_39203_MOESM9_ESM.xlsx-ASD-related_and_risk-Unnamed_38
Caption: synaptosomal DEPs but not in total DEPs (Supplementary Fig. 12a-c; Supplementary Datasets 5 and **6**)  Supplementary Dataset 6
Genes (9): ANK1, ATP1A3, CAP2, CLIC1, CNTN6, DHCR7, GAD2, PPFIA1, UBR5

Column: 41467_2023_39203_MOESM9_ESM.xlsx-ASD-related_and_risk-Unnamed_39
Caption: synaptosomal DEPs but not in total DEPs (Supplementary Fig. 12a-c; Supplementary Datasets 5 and **6**)  Supplementary Dataset 6
Genes (9): ABCA5, ATP2B2, CSMD1, DISC1, ELF1, H1-2, LRRC7, MYH10, STXBP1

Column: 41467_2023_39203_MOESM9_ESM.xlsx-ASD-related_and_risk-Unnamed_40
Caption: synaptosomal DEPs but not in total DEPs (Supplementary Fig. 12a-c; Supplementary Datasets 5 and **6**)  Supplementary Dataset 6
Genes (9): ATP6V0A1, ATRX, CYP11B1, DMD, FAM81A, SERTAD4, SLC9A9, STOM, SYNGAP1

Column: 41467_2023_39203_MOESM9_ESM.xlsx-ASD-related_and_risk-Unnamed_41
Caption: synaptosomal DEPs but not in total DEPs (Supplementary Fig. 12a-c; Supplementary Datasets 5 and **6**)  Supplementary Dataset 6
Genes (9): ABCA1, AUTS2, DHX30, DMPK, NECAP2, SLC29A1, TRIO, TRIP12, UCHL5

Column: 41467_2023_39203_MOESM9_ESM.xlsx-ASD-related_and_risk-Unnamed_42
Caption: synaptosomal DEPs but not in total DEPs (Supplementary Fig. 12a-c; Supplementary Datasets 5 and **6**)  Supplementary Dataset 6
Genes (9): AHDC1, ATP1A1, AVPR1A, CLEC16A, DEPP1, DIXDC1, DNAH5, PPP2R5D, WLS

Column: 41467_2023_39203_MOESM9_ESM.xlsx-ASD-related_and_risk-Unnamed_43
Caption: synaptosomal DEPs but not in total DEPs (Supplementary Fig. 12a-c; Supplementary Datasets 5 and **6**)  Supplementary Dataset 6
Genes (9): ABCB9, BCKDK, CIC, CKMT1A, CPNE3, DRD3, DYRK1A, PHF11, RIPOR1

Column: 41467_2023_39203_MOESM9_ESM.xlsx-ASD-related_and_risk-Unnamed_44
Caption: synaptosomal DEPs but not in total DEPs (Supplementary Fig. 12a-c; Supplementary Datasets 5 and **6**)  Supplementary Dataset 6
Genes (9): ADSL, BCL11A, CTNNB1, DRD4, GBP2, JADE1, PRCP, PRRT3, RTN4R

Column: 41467_2023_39203_MOESM9_ESM.xlsx-ASD-related_and_risk-Unnamed_45
Caption: synaptosomal DEPs but not in total DEPs (Supplementary Fig. 12a-c; Supplementary Datasets 5 and **6**)  Supplementary Dataset 6
Genes (9): AHI1, BRAF, CPNE4, DST, EHMT1, FBLN2, INPP4A, SOX9, VAMP1

Column: 41467_2023_39203_MOESM9_ESM.xlsx-ASD-related_and_risk-Unnamed_46
Caption: synaptosomal DEPs but not in total DEPs (Supplementary Fig. 12a-c; Supplementary Datasets 5 and **6**)  Supplementary Dataset 6
Genes (9): ARHGAP32, ARMCX5, BLTP2, BNIP2, BRCA2, DNAJB1, EIF4E, HSPA12A, MYO16

Column: 41467_2023_39203_MOESM9_ESM.xlsx-ASD-related_and_risk-Unnamed_47
Caption: synaptosomal DEPs but not in total DEPs (Supplementary Fig. 12a-c; Supplementary Datasets 5 and **6**)  Supplementary Dataset 6
Genes (9): ASMT, CXCL16, EN2, FBXW7, KIF21A, LYN, PREX2, TESC, TSPOAP1

Column: 41467_2023_39203_MOESM9_ESM.xlsx-ASD-related_and_risk-Unnamed_48
Caption: synaptosomal DEPs but not in total DEPs (Supplementary Fig. 12a-c; Supplementary Datasets 5 and **6**)  Supplementary Dataset 6
Genes (9): ARAP2, ASTN2, CDC42EP4, CEBPD, CHRM1, EMSY, FBXO33, KLHDC3, NF1

Column: 41467_2023_39203_MOESM9_ESM.xlsx-ASD-related_and_risk-Unnamed_49
Caption: synaptosomal DEPs but not in total DEPs (Supplementary Fig. 12a-c; Supplementary Datasets 5 and **6**)  Supplementary Dataset 6
Genes (9): BCKDK, CACNA2D3, CDKN1A, FEZF1, GPR162, IFITM2, MAP4, SPAG9, TERB2

Column: 41467_2023_39203_MOESM9_ESM.xlsx-ASD-related_and_risk-Unnamed_50
Caption: synaptosomal DEPs but not in total DEPs (Supplementary Fig. 12a-c; Supplementary Datasets 5 and **6**)  Supplementary Dataset 6
Genes (9): CACNA1H, DIPK2A, DNM1, FEZF2, GPRASP2, IFITM1, SPTBN1, TNPO1, VPS13D

Column: 41467_2023_39203_MOESM9_ESM.xlsx-ASD-related_and_risk-Unnamed_51
Caption: synaptosomal DEPs but not in total DEPs (Supplementary Fig. 12a-c; Supplementary Datasets 5 and **6**)  Supplementary Dataset 6
Genes (9): ANGPTL4, APOC1, C4B, CADM1, CERS6, FAM120A, FGD1, TANC2, VGF

Column: 41467_2023_39203_MOESM9_ESM.xlsx-ASD-related_and_risk-Unnamed_52
Caption: synaptosomal DEPs but not in total DEPs (Supplementary Fig. 12a-c; Supplementary Datasets 5 and **6**)  Supplementary Dataset 6
Genes (9): ABLIM2, ACOT7, ANXA2, CA6, CAMTA1, FHIT, HSPA1A, R3HDM1, ZC3H4

Column: 41467_2023_39203_MOESM9_ESM.xlsx-ASD-related_and_risk-Unnamed_53
Caption: synaptosomal DEPs but not in total DEPs (Supplementary Fig. 12a-c; Supplementary Datasets 5 and **6**)  Supplementary Dataset 6
Genes (9): ADPRHL1, APBB1, ARID1B, CACNA1C, CD38, CFLAR, EXOG, FMR1, GLS

Column: 41467_2023_39203_MOESM9_ESM.xlsx-ASD-related_and_risk-Unnamed_54
Caption: synaptosomal DEPs but not in total DEPs (Supplementary Fig. 12a-c; Supplementary Datasets 5 and **6**)  Supplementary Dataset 6
Genes (9): ARVCF, CACNA1D, CDKL5, FOXG1, IFITM3, KCNS1, RAB37, SERTAD1, SLC4A8

Column: 41467_2023_39203_MOESM9_ESM.xlsx-ASD-related_and_risk-Unnamed_55
Caption: synaptosomal DEPs but not in total DEPs (Supplementary Fig. 12a-c; Supplementary Datasets 5 and **6**)  Supplementary Dataset 6
Genes (9): ATP1A1, CACNA1E, EMP1, EXT1, FGF9, FHIP1B, FOXP1, IL18BP, USP5

Column: 41467_2023_39203_MOESM9_ESM.xlsx-ASD-related_and_risk-Unnamed_56
Caption: synaptosomal DEPs but not in total DEPs (Supplementary Fig. 12a-c; Supplementary Datasets 5 and **6**)  Supplementary Dataset 6
Genes (9): ADCY5, ADCYAP1, ALDH4A1, ATP1B1, CACNA1F, FOXP2, KIF1B, MCL1, STEAP2

Column: 41467_2023_39203_MOESM9_ESM.xlsx-ASD-related_and_risk-Unnamed_57
Caption: synaptosomal DEPs but not in total DEPs (Supplementary Fig. 12a-c; Supplementary Datasets 5 and **6**)  Supplementary Dataset 6
Genes (9): ADGRB1, AFF2, ATP9A, CACNA1G, EMX2, FTSJ1, JUN, RCAN2, SVOP

Column: 41467_2023_39203_MOESM9_ESM.xlsx-ASD-related_and_risk-Unnamed_58
Caption: synaptosomal DEPs but not in total DEPs (Supplementary Fig. 12a-c; Supplementary Datasets 5 and **6**)  Supplementary Dataset 6
Genes (9): ANTXR1, CACNA1H, CARHSP1, CDC42BPB, CREBBP, CYFIP2, GABRA4, LPCAT4, NAA80

Column: 41467_2023_39203_MOESM9_ESM.xlsx-ASD-related_and_risk-Unnamed_59
Caption: synaptosomal DEPs but not in total DEPs (Supplementary Fig. 12a-c; Supplementary Datasets 5 and **6**)  Supplementary Dataset 6
Genes (9): CACNA1I, CTNNA3, DSCAML1, GABRA5, PAK1, PUM2, SAP30L, SEMA3A, SOX4

Column: 41467_2023_39203_MOESM9_ESM.xlsx-ASD-related_and_risk-Unnamed_60
Caption: synaptosomal DEPs but not in total DEPs (Supplementary Fig. 12a-c; Supplementary Datasets 5 and **6**)  Supplementary Dataset 6
Genes (9): BAIAP2L2, CACNA2D3, DDX53, FAM91A1, GABRB1, NHERF1, PIN1, S100A10, ZFR

Column: 41467_2023_39203_MOESM9_ESM.xlsx-ASD-related_and_risk-Unnamed_61
Caption: synaptosomal DEPs but not in total DEPs (Supplementary Fig. 12a-c; Supplementary Datasets 5 and **6**)  Supplementary Dataset 6
Genes (9): CACNB2, DEPDC5, GABRB3, GGA3, GNS, HIVEP3, IGFBP7, NAP1L5, RC3H2

Column: 41467_2023_39203_MOESM9_ESM.xlsx-ASD-related_and_risk-Unnamed_62
Caption: synaptosomal DEPs but not in total DEPs (Supplementary Fig. 12a-c; Supplementary Datasets 5 and **6**)  Supplementary Dataset 6
Genes (9): CADM1, DYNC1H1, GABRG3, LMTK3, MYOZ3, RASGRF1, STAT4, TAGLN2, XAF1

Column: 41467_2023_39203_MOESM9_ESM.xlsx-ASD-related_and_risk-Unnamed_63
Caption: synaptosomal DEPs but not in total DEPs (Supplementary Fig. 12a-c; Supplementary Datasets 5 and **6**)  Supplementary Dataset 6
Genes (9): CADPS2, CDK17, EBF3, GAD1, NBPF20, NRXN1, PNKD, RAB6B, TRIM47

Column: 41467_2023_39203_MOESM9_ESM.xlsx-ASD-related_and_risk-Unnamed_64
Caption: synaptosomal DEPs but not in total DEPs (Supplementary Fig. 12a-c; Supplementary Datasets 5 and **6**)  Supplementary Dataset 6
Genes (9): ACOX1, CAMK4, EP300, GAMT, KYAT3, PINK1, PSD, SSX2IP, YBX1

Column: 41467_2023_39203_MOESM9_ESM.xlsx-ASD-related_and_risk-Unnamed_65
Caption: synaptosomal DEPs but not in total DEPs (Supplementary Fig. 12a-c; Supplementary Datasets 5 and **6**)  Supplementary Dataset 6
Genes (9): CAPN12, FABP3, GABRD, GNG5, GRIA3, PTTG1IP, RELL2, SHANK2, WNK1

Column: 41467_2023_39203_MOESM9_ESM.xlsx-ASD-related_and_risk-Unnamed_66
Caption: synaptosomal DEPs but not in total DEPs (Supplementary Fig. 12a-c; Supplementary Datasets 5 and **6**)  Supplementary Dataset 6
Genes (9): ARMC8, CAPRIN1, FABP5, GRIK2, HPS6, IGFBP5, RIMBP2, SNRPG, TNRC18

Column: 41467_2023_39203_MOESM9_ESM.xlsx-ASD-related_and_risk-Unnamed_67
Caption: synaptosomal DEPs but not in total DEPs (Supplementary Fig. 12a-c; Supplementary Datasets 5 and **6**)  Supplementary Dataset 6
Genes (9): FABP7, GOLM2, GRIN3B, NBPF10, NCKAP1, NME5, SLC39A10, SLC44A2, TRPM3

Column: 41467_2023_39203_MOESM9_ESM.xlsx-ASD-related_and_risk-Unnamed_68
Caption: synaptosomal DEPs but not in total DEPs (Supplementary Fig. 12a-c; Supplementary Datasets 5 and **6**)  Supplementary Dataset 6
Genes (9): AFF4, ARRDC4, CC2D1A, GRPR, RHBDF2, STAT4, TNK2, UBE2O, UBR3

Column: 41467_2023_39203_MOESM9_ESM.xlsx-ASD-related_and_risk-Unnamed_69
Caption: synaptosomal DEPs but not in total DEPs (Supplementary Fig. 12a-c; Supplementary Datasets 5 and **6**)  Supplementary Dataset 6
Genes (9): AGBL4, ATRNL1, BICDL1, C1QTNF1, DNMT3A, GSTM1, KIF17, MON2, VAMP8

Column: 41467_2023_39203_MOESM9_ESM.xlsx-ASD-related_and_risk-Unnamed_70
Caption: synaptosomal DEPs but not in total DEPs (Supplementary Fig. 12a-c; Supplementary Datasets 5 and **6**)  Supplementary Dataset 6
Genes (9): ANKRD11, CAMK2B, CCDC88C, ELMO2, GBP2, HLA-DRB1, RGS2, SLC25A12, SRCAP

Column: 41467_2023_39203_MOESM9_ESM.xlsx-ASD-related_and_risk-Unnamed_71
Caption: synaptosomal DEPs but not in total DEPs (Supplementary Fig. 12a-c; Supplementary Datasets 5 and **6**)  Supplementary Dataset 6
Genes (9): BRCA2, CCDC91, EPN1, GPS2, HOXA1, KMT5B, NCALD, PSMB8, RPS15A

Column: 41467_2023_39203_MOESM9_ESM.xlsx-ASD-related_and_risk-Unnamed_72
Caption: synaptosomal DEPs but not in total DEPs (Supplementary Fig. 12a-c; Supplementary Datasets 5 and **6**)  Supplementary Dataset 6
Genes (9): BRD4, CCDC50, CCT4, HIPK2, HRAS, NEURL4, PHF3, TAP1, TOX

Column: 41467_2023_39203_MOESM9_ESM.xlsx-ASD-related_and_risk-Unnamed_73
Caption: synaptosomal DEPs but not in total DEPs (Supplementary Fig. 12a-c; Supplementary Datasets 5 and **6**)  Supplementary Dataset 6
Genes (9): AP3D1, BAG3, BST1, CAND2, CDC42BPB, EYA2, IGF2, SETD2, SHD

Column: 41467_2023_39203_MOESM9_ESM.xlsx-ASD-related_and_risk-Unnamed_74
Caption: synaptosomal DEPs but not in total DEPs (Supplementary Fig. 12a-c; Supplementary Datasets 5 and **6**)  Supplementary Dataset 6
Genes (9): BRCA1, BTAF1, CDH10, IL1RAPL1, IPO5, ME3, MKNK2, NDFIP1, TGFBR3

Column: 41467_2023_39203_MOESM9_ESM.xlsx-ASD-related_and_risk-Unnamed_75
Caption: synaptosomal DEPs but not in total DEPs (Supplementary Fig. 12a-c; Supplementary Datasets 5 and **6**)  Supplementary Dataset 6
Genes (9): ACAA2, ADGRG1, C12orf57, CBLN2, CDH22, CHD1, IMMP2L, IQSEC1, SPEN

Column: 41467_2023_39203_MOESM9_ESM.xlsx-ASD-related_and_risk-Unnamed_76
Caption: synaptosomal DEPs but not in total DEPs (Supplementary Fig. 12a-c; Supplementary Datasets 5 and **6**)  Supplementary Dataset 6
Genes (9): CACNA1A, CDH8, DIP2B, EXTL2, HMG20B, IQSEC2, KAT6A, MRPS2, NDRG2

Column: 41467_2023_39203_MOESM9_ESM.xlsx-ASD-related_and_risk-Unnamed_77
Caption: synaptosomal DEPs but not in total DEPs (Supplementary Fig. 12a-c; Supplementary Datasets 5 and **6**)  Supplementary Dataset 6
Genes (9): CACNA1C, CDH9, FBXL15, FTL, GABRG2, ITGB3, MSL2, NGEF, SLC16A3

Column: 41467_2023_39203_MOESM9_ESM.xlsx-ASD-related_and_risk-Unnamed_78
Caption: synaptosomal DEPs but not in total DEPs (Supplementary Fig. 12a-c; Supplementary Datasets 5 and **6**)  Supplementary Dataset 6
Genes (9): ATG2B, BAZ2B, CC2D1A, CCNG1, CDKL5, KCND2, NUDCD3, SCN1B, VHL

Column: 41467_2023_39203_MOESM9_ESM.xlsx-ASD-related_and_risk-Unnamed_79
Caption: synaptosomal DEPs but not in total DEPs (Supplementary Fig. 12a-c; Supplementary Datasets 5 and **6**)  Supplementary Dataset 6
Genes (9): ARFGEF1, BRWD1, CDH11, CEP41, CPLX1, DFFA, KCNMA1, NPTX1, SLC16A3

Column: 41467_2023_39203_MOESM9_ESM.xlsx-ASD-related_and_risk-Unnamed_80
Caption: synaptosomal DEPs but not in total DEPs (Supplementary Fig. 12a-c; Supplementary Datasets 5 and **6**)  Supplementary Dataset 6
Genes (9): CACNB1, CBX4, CD14, CGNL1, CMIP, DIRAS1, EPHB6, KDM5C, NFE2L2

Column: 41467_2023_39203_MOESM9_ESM.xlsx-ASD-related_and_risk-Unnamed_81
Caption: synaptosomal DEPs but not in total DEPs (Supplementary Fig. 12a-c; Supplementary Datasets 5 and **6**)  Supplementary Dataset 6
Genes (9): ANXA2, BLTP2, CHD2, CYFIP1, KAT2B, PTTG1IP, SLC39A3, TARBP1, TRO

Column: 41467_2023_39203_MOESM9_ESM.xlsx-ASD-related_and_risk-Unnamed_82
Caption: synaptosomal DEPs but not in total DEPs (Supplementary Fig. 12a-c; Supplementary Datasets 5 and **6**)  Supplementary Dataset 6
Genes (9): BAIAP2, CHD7, DEAF1, DYNLT1, EHD4, KRAS, MPHOSPH8, SYT1, TUBGCP5

Column: 41467_2023_39203_MOESM9_ESM.xlsx-ASD-related_and_risk-Unnamed_83
Caption: synaptosomal DEPs but not in total DEPs (Supplementary Fig. 12a-c; Supplementary Datasets 5 and **6**)  Supplementary Dataset 6
Genes (9): CHD8, CLCN6, DMD, DPYSL3, L1CAM, NAV3, NMNAT2, PARP4, PHF21A

Column: 41467_2023_39203_MOESM9_ESM.xlsx-ASD-related_and_risk-Unnamed_84
Caption: synaptosomal DEPs but not in total DEPs (Supplementary Fig. 12a-c; Supplementary Datasets 5 and **6**)  Supplementary Dataset 6
Genes (9): CAMK1G, CHKB, COMMD2, DOCK10, GABRG2, HDAC4, LRFN5, PHF7, TEAD2

Column: 41467_2023_39203_MOESM9_ESM.xlsx-ASD-related_and_risk-Unnamed_85
Caption: synaptosomal DEPs but not in total DEPs (Supplementary Fig. 12a-c; Supplementary Datasets 5 and **6**)  Supplementary Dataset 6
Genes (9): CHRNA7, DHRS3, DPP6, ITPR1, LRP1, PFKP, PPP2R5B, RAI1, SAR1B

Column: 41467_2023_39203_MOESM9_ESM.xlsx-ASD-related_and_risk-Unnamed_86
Caption: synaptosomal DEPs but not in total DEPs (Supplementary Fig. 12a-c; Supplementary Datasets 5 and **6**)  Supplementary Dataset 6
Genes (9): BTG1, CIB2, CNN3, EHMT1, FGF9, MACROD2, MAST4, ZMYND11, ZNF25

Column: 41467_2023_39203_MOESM9_ESM.xlsx-ASD-related_and_risk-Unnamed_87
Caption: synaptosomal DEPs but not in total DEPs (Supplementary Fig. 12a-c; Supplementary Datasets 5 and **6**)  Supplementary Dataset 6
Genes (9): APC, BTG3, CLN8, CPT2, CTCF, MAOA, NEDD4, PLCL2, STEAP2

Column: 41467_2023_39203_MOESM9_ESM.xlsx-ASD-related_and_risk-Unnamed_88
Caption: synaptosomal DEPs but not in total DEPs (Supplementary Fig. 12a-c; Supplementary Datasets 5 and **6**)  Supplementary Dataset 6
Genes (9): ARHGAP24, CLTCL1, DDAH2, FBXO11, INA, MAP2K1, NGEF, RPS2, SPTB

Column: 41467_2023_39203_MOESM9_ESM.xlsx-ASD-related_and_risk-Unnamed_89
Caption: synaptosomal DEPs but not in total DEPs (Supplementary Fig. 12a-c; Supplementary Datasets 5 and **6**)  Supplementary Dataset 6
Genes (8): ADARB1, ARX, CNR1, ICA1, MAPK1, NDST1, PAFAH1B2, S1PR1

Column: 41467_2023_39203_MOESM9_ESM.xlsx-ASD-related_and_risk-Unnamed_90
Caption: synaptosomal DEPs but not in total DEPs (Supplementary Fig. 12a-c; Supplementary Datasets 5 and **6**)  Supplementary Dataset 6
Genes (8): ADD3, CNTN4, ELAVL4, ESR1, MAP4K4, MAPK3, OSBPL3, SETBP1

Column: 41467_2023_39203_MOESM9_ESM.xlsx-ASD-related_and_risk-Unnamed_91
Caption: synaptosomal DEPs but not in total DEPs (Supplementary Fig. 12a-c; Supplementary Datasets 5 and **6**)  Supplementary Dataset 6
Genes (8): CLIC1, CNTN5, ESR2, MARK1, PVALB, SLC17A7, SPEG, ZFYVE26

Column: 41467_2023_39203_MOESM9_ESM.xlsx-ASD-related_and_risk-Unnamed_92
Caption: synaptosomal DEPs but not in total DEPs (Supplementary Fig. 12a-c; Supplementary Datasets 5 and **6**)  Supplementary Dataset 6
Genes (8): AFF4, ANKRD29, ASH1L, BCL11A, CNTN6, MBD5, PRDM2, TMEM51

Column: 41467_2023_39203_MOESM9_ESM.xlsx-ASD-related_and_risk-Unnamed_93
Caption: synaptosomal DEPs but not in total DEPs (Supplementary Fig. 12a-c; Supplementary Datasets 5 and **6**)  Supplementary Dataset 6
Genes (8): ASXL3, BTAF1, CNTNAP2, CRMP1, LRRC32, MECP2, PCSK1, SRGAP3

Column: 41467_2023_39203_MOESM9_ESM.xlsx-ASD-related_and_risk-Unnamed_94
Caption: synaptosomal DEPs but not in total DEPs (Supplementary Fig. 12a-c; Supplementary Datasets 5 and **6**)  Supplementary Dataset 6
Genes (8): CACNB2, CASP8AP2, CNTNAP4, ENTPD3, FCGRT, FRY, MED12, ZNF385B

Column: 41467_2023_39203_MOESM9_ESM.xlsx-ASD-related_and_risk-Unnamed_95
Caption: synaptosomal DEPs but not in total DEPs (Supplementary Fig. 12a-c; Supplementary Datasets 5 and **6**)  Supplementary Dataset 6
Genes (8): ATPAF1, CASK, CNOT3, CNTNAP5, HAPLN4, MEF2C, NSF, RRAS

Column: 41467_2023_39203_MOESM9_ESM.xlsx-ASD-related_and_risk-Unnamed_96
Caption: synaptosomal DEPs but not in total DEPs (Supplementary Fig. 12a-c; Supplementary Datasets 5 and **6**)  Supplementary Dataset 6
Genes (8): AP2A1, CHD1, CLASP1, CSDE1, CTCF, HIBADH, MEGF11, PELI3

Column: 41467_2023_39203_MOESM9_ESM.xlsx-ASD-related_and_risk-Unnamed_97
Caption: synaptosomal DEPs but not in total DEPs (Supplementary Fig. 12a-c; Supplementary Datasets 5 and **6**)  Supplementary Dataset 6
Genes (8): CHD2, CSTF2T, CTNNA3, CYP4X1, MET, MOB3C, NAPB, PPP2R2C

Column: 41467_2023_39203_MOESM9_ESM.xlsx-ASD-related_and_risk-Unnamed_98
Caption: synaptosomal DEPs but not in total DEPs (Supplementary Fig. 12a-c; Supplementary Datasets 5 and **6**)  Supplementary Dataset 6
Genes (8): CHD7, CLSTN1, CTNNB1, CTTNBP2, DPP8, MID1, RAB37, SAR1B

Column: 41467_2023_39203_MOESM9_ESM.xlsx-ASD-related_and_risk-Unnamed_99
Caption: synaptosomal DEPs but not in total DEPs (Supplementary Fig. 12a-c; Supplementary Datasets 5 and **6**)  Supplementary Dataset 6
Genes (8): CHD8, CTNND2, CUL3, GAD1, JAM2, KCNQ2, MKKS, MYOZ3
